Paper: PMC7157792
Source: Rummagene, which extracts columns of genes from supplementary tables. Genes are given as human symbols even where the study used another organism, and not in the table's order.

Column: ECAM2020-3259795.nxml--Symbol
Caption: (IL1RL1, TXNIP, and APP) were consistently downregulated in KIRC in comparison to normal tissues (**Table 2**)  Univariate and LASSO regression analyses of 8 IRGs in the entire TCGA setHRPSTPIP1IFI16NLRC5IL1RL1AIM2TXNIPPYCARDAPP
Genes (9): AIM2, APP, HR, IFI16, IL33R, NLRC5, PSTPIP1, PYCARD, TXNIP
